Paper: PMC11066433
Source: Rummagene, which extracts columns of genes from supplementary tables. Genes are given as human symbols even where the study used another organism, and not in the table's order.

Column: mmc1.pdf-18-Gene_symbol
Genes (37): AKT1 AKT2 ARAF BRAF FLT1 FMOD FOS GAB1 GRB2 HRAS KDR KRAS MAP2K1 MAP2K2 MAPK1 MAPK3 NRAS PIK3CA PIK3CB PIK3CD PIK3CG PTEN PTPN1 RAF1 RASA1 RASA2 RASA3 SHC1 SHC2 SHC3 SHC4 SMAD7 SOS1 SOS2 TGFBR1 TGFBR2 THBS1
